Gene lists read by software from the paper's tables and supplementary files (Rummagene). Names were converted to human gene symbols, whatever the organism studied; row order is not kept.

Genes (8): FCGR1A ITGB2 MME CD55 FCAR SIGLEC5 CR1 CD63
Column: fimmu-10-03001.nxml--Neutrophil_surface_marker
Caption: the context of periodontal diseases and lined out in Table 1 are explained in **Table 2**  Overview of the physiological functions of the neutrophil surface proteins and markers described in Table 1CD10CD11a, CD11bCD16CD18CD32, CD32aCD35CD55CD63CD64CD66a, CD66bCD89CD170fMLPR (FPR)

Paper: PMC6961529
